Paper: PMC13263150
Source: Rummagene, which extracts columns of genes from supplementary tables. Genes are given as human symbols even where the study used another organism, and not in the table's order.

Column: 41588_2026_2593_MOESM3_ESM.xlsx-Supplementary_Table_1-Unnamed_2
Genes (205): ACVR1, ACVR2A, AJUBA, AKT1, ALB, AMER1, APC, APOB, ARHGAP35, ARID1A, ARID2, ARID5B, ASXL1, ASXL2, ATF7IP, ATM, ATR, ATRX, AXIN1, BAP1, BCOR, BRAF, BRCA1, BRD7, CASP8, CBFB, CCND1, CDH1, CDK12, CDK4, CDKN1A, CDKN1B, CDKN2A, CEBPA, CHD3, CHD4, CIC, CNBD1, COL5A1, CREB3L3, CREBBP, CTCF, CTNNB1, CTNND1, CUL1, CUL3, CYLD, DACH1, DDX3X, DHX9, DIAPH2, DICER1, DMD, DNMT3A, EEF1A1, EEF2, EGFR, EIF1AX, ELF3, EP300, EPHA2, ERBB2, ERBB3, ERBB4, ERCC2, EZH2, FAT1, FBXW7, FGFR2, FGFR3, FLNA, FLT3, FOXA1, FOXA2, FOXQ1, FUBP1, GABRA6, GATA3, GNA11, GNA13, GNAS, GPS2, H1-4, HLA-A, HLA-B, HRAS, HUWE1, IDH1, IDH2, IL6ST, INPPL1, KANSL1, KDM5C, KDM6A, KEAP1, KEL, KIF1A, KIT, KLF5, KMT2B, KMT2C, KMT2D, KRAS, LATS1, LZTR1, MAP2K1, MAP2K4, MAP3K1, MAPK1, MAX, MECOM, MED12, MET, MGA, MSH6, MTOR, MUC6, MYCN, MYH9, NCOR1, NF1, NF2, NFE2L2, NIPBL, NOTCH1, NOTCH3, NPM1, NRAS, NSD1, NUP133, NUP93, PBRM1, PCBP1, PDGFRA, PDS5B, PHF6, PIK3CA, PIK3R1, PIK3R2, PLCG1, PLXNB2, POLRMT, PPM1D, PPP2R1A, PPP6C, PSIP1, PTCH1, PTEN, PTPN11, PTPRD, RAC1, RAD21, RASA1, RB1, RBM10, RHOA, RHOB, RIT1, RNF43, RPS6KA3, RRAS2, RUNX1, RXRA, SCAF4, SETD2, SF1, SF3B1, SIN3A, SMAD2, SMAD4, SMARCA4, SMARCB1, SMC1A, SMC3, SOX17, SOX9, SPOP, SPTA1, SPTAN1, STAG2, STK11, TAF1, TBX3, TCF12, TCF7L2, TET2, TGFBR2, TGIF1, TP53, TSC1, TSC2, TXNIP, U2AF1, VHL, WT1, XPO1, ZBTB20, ZCCHC12, ZFHX3, ZFP36L1, ZFP36L2, ZMYM2, ZMYM3, ZNF133, ZNF750
